Paper: PMC11087331
Source: Rummagene, which extracts columns of genes from supplementary tables. Genes are given as human symbols even where the study used another organism, and not in the table's order.

Column: 11883_2024_Article_1198.nxml-Table_1-Gene_target
Genes (5): PCSK9 APOB APOC3 ANGPTL3 LDLR
